Paper: PMC13625876
Source: Rummagene, which extracts columns of genes from supplementary tables. Genes are given as human symbols even where the study used another organism, and not in the table's order.

Column: mmc2.xlsx-S8_TNF_vs_Fusobacterium_C-Table_S8_Correlation_analysis_between_TNF-associated_genes_and_Fusobacterium_in_LST_samples
Genes (197): SORBS1, CD44, CDC42, SPRY2, HMOX1, ATG5, ZYX, CLDN1, SMAD1, PROCR, TLR4, BCL3, CD69, HOXB8, HIVEP3, NR4A2, RND3, BBC3, CCN1, HES1, CDH3, IER2, CLDN23, SELENOP, CD55, JUN, RUNX1, CD82, DUSP4, JUND, TNFSF14, VIP, HBEGF, GBP4, BHLHE40, TFAP2A, GADD45B, MGST2, IER3, CCL4, FARP2, COX4I1, PAPPA, UBD, MCAM, FOS, ERBB2, MUC20, BCL2L11, JUNB, BGN, IFITM2, TYMP, ITGB8, LRRC8D, MMP28, CTSL, HNF4A, WLS, IL1RN, CDX1, IL6R, RHOB, PTPRC, VIPR1, HPGD, IL33, APP, IL1B, MX2, SCNN1A, STAT3, ADAM9, ZC3H12A, CXCL1, FABP1, ENTPD5, DUSP1, NFKB2, FTH1, LTB, C3, MT1M, SOX4, CTSB, MYD88, PPARGC1B, ELOVL7, GNAI1, CA12, CCN2, IFITM3, BDKRB2, FOSB, THRB, TAGLN, PYCARD, DMBT1, IGFBP2, PIM3, TCIM, TRAFD1, CFB, GBP1, BCL6, FLNB, PXMP2, CXCL3, RGS2, CLDN2, OGN, RFLNA, SOCS3, SCIN, ZFP36, HIPK2, LITAF, CCDC80, ITGA1, TNS3, KLF7, HEXA, OAS1, ATF3, CCL21, IRF9, KLF2, IL15RA, AAK1, HSPD1, RGCC, PTGS1, BTBD3, EGR1, WNT5A, EGR3, MUC4, CALR, ADGRG6, MMP14, SRA1, BMP4, VAV3, INHBA, TIMP3, MAP4K4, ITGAV, RGS1, TST, NOS2, MPC1, BAX, CXCL2, BTG2, NR4A1, P3H2, CEBPG, DEPP1, CD40LG, PSEN1, SLC8A1, STAT1, TNFRSF10B, LYN, MAEA, MGP, BLVRA, DDIT4, APOL1, SERPINB9, PRRG4, EP300, SOD3, GBP2, CEBPD, CTSS, SMPD1, RGS9, FNBP1, PML, GDF15, INSR, EPCAM, GJA1, TIMP1, CXCR4, BMP3, C2CD4A, FGFR3, PELP1, UCP2, SOCS2, RIPK2, FZD5, PKM, SOX9, ABCG2

Column: mmc2.xlsx-S9_Acronyms-Table_S9_Acronyms
Genes (81): EDN1, RELA, FGF19, SMAD3, PTK2, TP53, CXCL12, IL15, FGF2, CDKN2A, FZD7, AKT1, F2R, FFAR3, C5, IL22, VEGFA, BCL9, EGF, PRKCI, NFKB1, WNT3A, NFAT5, ROS1, SRC, MAPK8, CREBBP, NF1, SHC1, KEAP1, TGFBR2, WNT3, TNF, CCND1, ABRA, RBPJ, MAP2K7, KRAS, IGF1, EP300, EPO, IL1B, MYC, S1PR4, STAT3, TGFB1, APC, QPCT, JUN, CSF2, TNFSF13B, IL13, CD40LG, CCL2, MMP9, NFKBIA, JAK3, CNP, FOXO3, OSM, PTPN11, IRF6, HDAC3, RB1, GNAS, IL17A, CTNNB1, IL10RA, FOXO1, CXCR4, CSF1, CTLA4, IFNG, CHEK1, TNFSF10, LIF, TNFSF12, IL1A, IL3, ARHGDIA, PRL
